Gene lists read by software from the paper's tables and supplementary files (Rummagene). Names were converted to human gene symbols, whatever the organism studied; row order is not kept.

Genes (9): ATP5PF F10 F11 F2 F3 F5 F7 F8 F9
Column: v1.xml-Table_2-Formulation; v1.xml-Table_3-Formulation; v1.xml-Table_4-Formulation

Paper: PMC4691578
